Gene lists read by software from the paper's tables and supplementary files (Rummagene). Names were converted to human gene symbols, whatever the organism studied; row order is not kept.

Genes (216): MYH9, C1QBP, SIAH1, BECN1, ANXA4, ARF6, DHCR24, MX2, SIVA1, STAT3, AIP, ADAM10, PPARG, SUGT1, COPS8, MKNK1, PELI2, OAS1, SPHK1, LY9, TRAFD1, ELOB, TRIM71, CAPRIN1, VPS45, LGALS2, ATF2, UBE2N, ISG20, DDX3X, TPP2, C1S, JUN, GNAI3, NKIRAS1, HDAC2, XRCC5, RUSC1, STAP2, COX5B, MASP1, IFI6, INSIG1, SIGIRR, ELMOD2, C2, DNM1L, RACK1, NFKBIZ, EPOR, IL13RA1, SMAD6, PTMA, SMAD3, FBXW5, FXR1, OAS3, TRIM47, EFTUD2, YWHAE, HLA-E, MAP2K4, TRIM23, EGR1, MIF, ITGAV, CASP6, PQBP1, TNFSF10, PKN1, CTSH, CACTIN, GRK5, ELAVL1, IFRD1, ILF3, BCL10, ANO6, HOXA9, CCDC88A, EIF2AK2, MFF, ARG1, RIPK2, EGLN2, PIAS1, SMAD4, HMGB1, OTUD5, C3, AZI2, TNFRSF18, GSTP1, SMARCA4, PIAS4, PIK3CB, ULK1, DYNC2I2, CNOT8, RAB11A, UBD, AAMP, JMJD6, CALCOCO2, NKIRAS2, SIGLEC8, UCP2, MFN1, CREB1, CSK, CISH, SNAP23, G3BP1, NUP153, SIAH2, NLRP1, TNFAIP3, CNPY3, RBCK1, PIAS2, PIK3R1, POLR2F, SKP2, CARD18, REST, MAP2K2, CEBPD, TIFA, OTUB1, TRIM7, CYBA, TNFRSF12A, TRIM14, IL32, C5, USP7, NFKBIE, IRAK1, MAP3K7, C1R, IL6ST, BCAR1, TP53, CTCF, PTPN2, TRIM8, CFB, CASP4, STAT5A, MAVS, SOCS5, TOMM70, UCHL1, SERPING1, MAPK9, UBE2V2, PRKDC, DHX9, IRAK2, IFNGR2, LGALS1, PSMA7, MUL1, VASP, TAB2, CCNA2, NFKBIB, HIF1A, CD63, UBE2W, HMGB2, CEBPB, SPP1, TRIM26, ITGB1, F2RL1, XRCC6, TRIM28, NFKBIA, CTSS, ING4, C8B, TXNIP, HMGB3, DR1, IKBKE, IFITM1, TCF4, SIGLEC7, SMARCE1, RNF41, GNB2, SRC, HNRNPL, PARD3, DDIT3, TRIM65, ARRB2, CEACAM1, RAD21, TRIM37, ECSIT, PPIA, TRIM24, CRKL, BCL3, CTNNAL1, OPTN, BIRC5, CTSL, C4BPB, JAK1, CXCL8, PRKRA, PRMT1, MAP2K1
Column: oncotarget-08-53899-s002.xlsx-innate_immunity-Unnamed_0
Caption: in HCV replication in Hdo-17 and -23 cells versus HuH-7 cells (Supplementary Figure 4A, **Supplementary Table 1**)

Paper: PMC5589550
